Paper: PMC12297667
Gene lists read by software from the paper's tables and supplementary files (Rummagene). Names were converted to human gene symbols, whatever the organism studied; row order is not kept.

Column: 13018_2025_6133_MOESM2_ESM.docx-0-Gene
Genes (5): BGLAP, SPP1, RUNX2, GAPDH, ALX3
